Paper: PMC9917808
Source: Rummagene, which extracts columns of genes from supplementary tables. Genes are given as human symbols even where the study used another organism, and not in the table's order.

Column: jcm-12-01013.nxml--Unnamed_0
Caption: differentially expressed between study groups, six of them in SAT and 12 in VAT (**Table 2**)  Differently expressed genes in adipose tissue between Ob-NTG and Ob-HTG subjectsSATFABP4MOGAT1ATGLDIO2MMP13MMP15VATCD80F13A1PTENVEGFR2ANGPT1PDGFRBADIPOR1FASNIRS1CPT1AADRB3ADRB1
Genes (19): FABP4, MOGAT1, ADRB3, PTEN, FASN, SAT1, CD80, F13A1, MMP15, KDR, MMP13, ADIPOR1, CPT1A, DIO2, ADRB1, PNPLA2, ANGPT1, IRS1, PDGFRB
